Source: Rummagene, which extracts columns of genes from supplementary tables. Genes are given as human symbols even where the study used another organism, and not in the table's order.

Genes (8): BMP2 FOXO1 RAP1A RUNX2 SP7 TNFRSF11B TNFSF11 VEGFA
Column: v1.xml-Table_S17-Target

Genes (9): BMP2 COL1A1 FOXO1 RAP1A RUNX2 SP7 TNFRSF11B TNFSF11 VEGFA
Column: v1.xml-Table_1-Gene

Paper: PMC13781190
